Source: Rummagene, which extracts columns of genes from supplementary tables. Genes are given as human symbols even where the study used another organism, and not in the table's order.

Genes (8): ZNF697, ZRANB1, ZNF804B, ZNF277, ZNF609, ZNF385D, ZRANB3, ZNF484
Column: ab-22-0432-Supplementary-Table-9.pdf-142-ZNF277
Caption: for BD (Fst>0.24, θπ<0.35), ZK (Fst>0.15, θπ<0.50), GY (Fst>0.14, θπ<0.54), and OL (Fst>0.16, θπ<0.49) (**Supplementary Table S9**)

Genes (9): AKT2, ALDH1A2, AFF2, AGAP1, ALG14, ALDH1B1, ANGPT1, AKIRIN2, AMPD1
Column: ab-22-0432-Supplementary-Table-9.pdf-144-ANGPT1
Caption: for BD (Fst>0.24, θπ<0.35), ZK (Fst>0.15, θπ<0.50), GY (Fst>0.14, θπ<0.54), and OL (Fst>0.16, θπ<0.49) (**Supplementary Table S9**)

Genes (8): ADGRB3, ADGRV1, ADCY5, ADGRG6, ADGRL3, ADCY9, ADD3, ADRA2B
Column: ab-22-0432-Supplementary-Table-9.pdf-145-ADSS2_C12H1orf100
Caption: for BD (Fst>0.24, θπ<0.35), ZK (Fst>0.15, θπ<0.50), GY (Fst>0.14, θπ<0.54), and OL (Fst>0.16, θπ<0.49) (**Supplementary Table S9**)

Genes (7): ACOXL, ADCY2, ADCY5, ADAMTS9, ADCY3, ADAMTS6, ADAM12
Column: ab-22-0432-Supplementary-Table-9.pdf-146-ADCY5
Caption: for BD (Fst>0.24, θπ<0.35), ZK (Fst>0.15, θπ<0.50), GY (Fst>0.14, θπ<0.54), and OL (Fst>0.16, θπ<0.49) (**Supplementary Table S9**)

Genes (9): ABCD3, ADAMTS2, ACSS3, ADAD1, ADAM18, ABR, ABLIM2, ABCC12, ACR
Column: ab-22-0432-Supplementary-Table-9.pdf-148-Unnamed_5
Caption: for BD (Fst>0.24, θπ<0.35), ZK (Fst>0.15, θπ<0.50), GY (Fst>0.14, θπ<0.54), and OL (Fst>0.16, θπ<0.49) (**Supplementary Table S9**)

Genes (10): ADGRA3, ADAMTS5, ADGRD1, ADCY2, ADGRV1, AFF2, ADGB, ADRA2B, ADAMTS2, ADGRG2
Column: ab-22-0432-Supplementary-Table-9.pdf-149-ADAMTS2
Caption: for BD (Fst>0.24, θπ<0.35), ZK (Fst>0.15, θπ<0.50), GY (Fst>0.14, θπ<0.54), and OL (Fst>0.16, θπ<0.49) (**Supplementary Table S9**)

Genes (10): ANGPT4, ANKRD33B, ANO3, ANKDD1B, AGR3, AHNAK2, ALCAM, ALPK1, AFF3, AKAP8
Column: ab-22-0432-Supplementary-Table-9.pdf-150-AFF2
Caption: for BD (Fst>0.24, θπ<0.35), ZK (Fst>0.15, θπ<0.50), GY (Fst>0.14, θπ<0.54), and OL (Fst>0.16, θπ<0.49) (**Supplementary Table S9**)

Genes (11): ANO6, ARHGAP15, APBB2, APCDD1, AQP11, ANO3, AP1AR, ARFIP1, APOBEC3F, AOAH, AP1G1
Column: ab-22-0432-Supplementary-Table-9.pdf-151-ANO3
Caption: for BD (Fst>0.24, θπ<0.35), ZK (Fst>0.15, θπ<0.50), GY (Fst>0.14, θπ<0.54), and OL (Fst>0.16, θπ<0.49) (**Supplementary Table S9**)

Genes (8): ARHGEF28, ARIH1, ARID1B, ARHGAP44, ARID2, ARHGAP24, ARL9, ARHGAP20
Column: ab-22-0432-Supplementary-Table-9.pdf-152-ARHGAP15
Caption: for BD (Fst>0.24, θπ<0.35), ZK (Fst>0.15, θπ<0.50), GY (Fst>0.14, θπ<0.54), and OL (Fst>0.16, θπ<0.49) (**Supplementary Table S9**)

Genes (12): ATP2B2, ASH2L, ARMH1, ATP8A1, ATP12A, AUTS2, ATXN7L1, ATP8B1, ATXN10, ATG13, ATF1, ASTN2
Column: ab-22-0432-Supplementary-Table-9.pdf-153-ARMH1
Caption: for BD (Fst>0.24, θπ<0.35), ZK (Fst>0.15, θπ<0.50), GY (Fst>0.14, θπ<0.54), and OL (Fst>0.16, θπ<0.49) (**Supplementary Table S9**)

Genes (11): CAMTA1, CCDC92B, CADPS2, CAMK2D, BSPRY, CCDC141, CACNA2D1, CASK, CALCA, C2CD3, CADM2
Column: ab-22-0432-Supplementary-Table-9.pdf-155-BSPRY
Caption: for BD (Fst>0.24, θπ<0.35), ZK (Fst>0.15, θπ<0.50), GY (Fst>0.14, θπ<0.54), and OL (Fst>0.16, θπ<0.49) (**Supplementary Table S9**)

Genes (13): COPG2, CLUH, CLDN12, COMMD10, CNTN6, CLNS1A, CNTNAP5, COL4A5, CNTN4, COL9A2, CMTM4, CNTNAP2, CLIC4
Column: ab-22-0432-Supplementary-Table-9.pdf-158-CISD3_MLLT6
Caption: for BD (Fst>0.24, θπ<0.35), ZK (Fst>0.15, θπ<0.50), GY (Fst>0.14, θπ<0.54), and OL (Fst>0.16, θπ<0.49) (**Supplementary Table S9**)

Genes (11): CSMD2, CTHRC1, CPA5, CRYM, CRHR2, CPLANE1, CPS1, CTNNA3, CSNK1D, CSMD1, CTBP2
Column: ab-22-0432-Supplementary-Table-9.pdf-159-COPG2_TSGA13
Caption: for BD (Fst>0.24, θπ<0.35), ZK (Fst>0.15, θπ<0.50), GY (Fst>0.14, θπ<0.54), and OL (Fst>0.16, θπ<0.49) (**Supplementary Table S9**)

Genes (9): DACH1, CTNNB1, DAGLA, CXCR2, DAPK1, CWH43, DAD1, CYP2C18, CTNNA3
Column: ab-22-0432-Supplementary-Table-9.pdf-160-CTNNA3
Caption: for BD (Fst>0.24, θπ<0.35), ZK (Fst>0.15, θπ<0.50), GY (Fst>0.14, θπ<0.54), and OL (Fst>0.16, θπ<0.49) (**Supplementary Table S9**)

Genes (14): DCC, DLC1, DDIT4L, DISC1, DGKK, DENND1B, DIAPH2, DCAF8, DCLK1, DIP2C, DHRS7B, DDX17, DEF8, DIS3
Column: ab-22-0432-Supplementary-Table-9.pdf-161-DAPK1
Caption: for BD (Fst>0.24, θπ<0.35), ZK (Fst>0.15, θπ<0.50), GY (Fst>0.14, θπ<0.54), and OL (Fst>0.16, θπ<0.49) (**Supplementary Table S9**)

Genes (10): DNAJC25, DNAH14, DOCK1, DRAM1, DPF2, DNAH3, DOCK9, DMC1, DNM3, DNAJB13
Column: ab-22-0432-Supplementary-Table-9.pdf-162-DMC1
Caption: for BD (Fst>0.24, θπ<0.35), ZK (Fst>0.15, θπ<0.50), GY (Fst>0.14, θπ<0.54), and OL (Fst>0.16, θπ<0.49) (**Supplementary Table S9**)

Genes (12): ELP6, DZIP1L, EIF4E3, EIF4G3, DRC8, EDEM3, EFR3A, ELP3, EDA, ELL2, DSCAM, ELAPOR2
Column: ab-22-0432-Supplementary-Table-9.pdf-163-DSCAM
Caption: for BD (Fst>0.24, θπ<0.35), ZK (Fst>0.15, θπ<0.50), GY (Fst>0.14, θπ<0.54), and OL (Fst>0.16, θπ<0.49) (**Supplementary Table S9**)

Genes (9): ERC2, EPS15L1, ERBIN, EPHA7, ENOX2, ERICH1, ERBB4, EPB41L4A, ERG
Column: ab-22-0432-Supplementary-Table-9.pdf-164-ENOX2
Caption: for BD (Fst>0.24, θπ<0.35), ZK (Fst>0.15, θπ<0.50), GY (Fst>0.14, θπ<0.54), and OL (Fst>0.16, θπ<0.49) (**Supplementary Table S9**)

Genes (8): ERICH1, FAM219A, EVI5, ESR2, ESRRG, FA2H, EVC2, EXOC4
Column: ab-22-0432-Supplementary-Table-9.pdf-165-ERICH1
Caption: for BD (Fst>0.24, θπ<0.35), ZK (Fst>0.15, θπ<0.50), GY (Fst>0.14, θπ<0.54), and OL (Fst>0.16, θπ<0.49) (**Supplementary Table S9**)

Genes (10): FBN1, FBXL13, FAM43A, FCER1A, FCHSD2, FBXL17, FAR2, FBXW12, FAM219A, FAM241A
Column: ab-22-0432-Supplementary-Table-9.pdf-166-FAM219A
Caption: for BD (Fst>0.24, θπ<0.35), ZK (Fst>0.15, θπ<0.50), GY (Fst>0.14, θπ<0.54), and OL (Fst>0.16, θπ<0.49) (**Supplementary Table S9**)

Genes (12): FHIT, FILIP1, FGF10, FGD4, FNDC3A, FRMPD2, FKBP15, FOXP2, FLG2, FOXN3, FCHSD2, FOXP1
Column: ab-22-0432-Supplementary-Table-9.pdf-167-FCHSD2
Caption: for BD (Fst>0.24, θπ<0.35), ZK (Fst>0.15, θπ<0.50), GY (Fst>0.14, θπ<0.54), and OL (Fst>0.16, θπ<0.49) (**Supplementary Table S9**)

Genes (9): FUS, GALK2, GALNT7, FXYD4, GALNT17, GALNTL6, FZD3, GABRB1, FRYL
Column: ab-22-0432-Supplementary-Table-9.pdf-168-FRYL
Caption: for BD (Fst>0.24, θπ<0.35), ZK (Fst>0.15, θπ<0.50), GY (Fst>0.14, θπ<0.54), and OL (Fst>0.16, θπ<0.49) (**Supplementary Table S9**)

Genes (9): GET1, GCN1, GDAP1L1, GARNL3, GINS1, GDF6, GFRA1, DRC4, GC
Column: ab-22-0432-Supplementary-Table-9.pdf-169-GARNL3
Caption: for BD (Fst>0.24, θπ<0.35), ZK (Fst>0.15, θπ<0.50), GY (Fst>0.14, θπ<0.54), and OL (Fst>0.16, θπ<0.49) (**Supplementary Table S9**)

Genes (10): GP6, GRAMD1B, GLI2, GLRA3, GPC4, GRHL2, GLRA2, GPC5, GREB1, GPR132
Column: ab-22-0432-Supplementary-Table-9.pdf-170-GLI2
Caption: for BD (Fst>0.24, θπ<0.35), ZK (Fst>0.15, θπ<0.50), GY (Fst>0.14, θπ<0.54), and OL (Fst>0.16, θπ<0.49) (**Supplementary Table S9**)

Genes (11): GXYLT2, GSX1, GSTK1, GSTCD, HAND2, GRID2, GRM8, GRK3, GSDME, GRIK3, GRIP1
Column: ab-22-0432-Supplementary-Table-9.pdf-171-GRID2
Caption: for BD (Fst>0.24, θπ<0.35), ZK (Fst>0.15, θπ<0.50), GY (Fst>0.14, θπ<0.54), and OL (Fst>0.16, θπ<0.49) (**Supplementary Table S9**)

Genes (7): HDAC4, HDAC9, HIKESHI, HBE1, HECW2, HECTD4, HHLA2
Column: ab-22-0432-Supplementary-Table-9.pdf-172-HBB
Caption: for BD (Fst>0.24, θπ<0.35), ZK (Fst>0.15, θπ<0.50), GY (Fst>0.14, θπ<0.54), and OL (Fst>0.16, θπ<0.49) (**Supplementary Table S9**)

Genes (12): HSPG2, HOXC13, HS3ST4, HIKESHI, HOXC4, HTR2C, HS6ST3, HP1BP3, HPSE2, HNF1A, HMX1, IFNAR1
Column: ab-22-0432-Supplementary-Table-9.pdf-173-HIKESHI
Caption: for BD (Fst>0.24, θπ<0.35), ZK (Fst>0.15, θπ<0.50), GY (Fst>0.14, θπ<0.54), and OL (Fst>0.16, θπ<0.49) (**Supplementary Table S9**)

Genes (10): IRF8, ISM1, IL2, ITGAM, IGFBP4, ITGA9, IQGAP1, INTS7, IFT80, ITGA2
Column: ab-22-0432-Supplementary-Table-9.pdf-174-IFNAR1
Caption: for BD (Fst>0.24, θπ<0.35), ZK (Fst>0.15, θπ<0.50), GY (Fst>0.14, θπ<0.54), and OL (Fst>0.16, θπ<0.49) (**Supplementary Table S9**)

Genes (9): ITPR2, JAM3, KATNIP, JDP2, JAK1, ITGAM, KCNC2, KBTBD8, JAZF1
Column: ab-22-0432-Supplementary-Table-9.pdf-175-ITGAM
Caption: for BD (Fst>0.24, θπ<0.35), ZK (Fst>0.15, θπ<0.50), GY (Fst>0.14, θπ<0.54), and OL (Fst>0.16, θπ<0.49) (**Supplementary Table S9**)

Genes (8): KCNE4, KCNIP3, KCNMB2, KCNQ1, KCNIP4, KCNK2, KCNJ6, KCNQ3
Column: ab-22-0432-Supplementary-Table-9.pdf-176-KCNE4
Caption: for BD (Fst>0.24, θπ<0.35), ZK (Fst>0.15, θπ<0.50), GY (Fst>0.14, θπ<0.54), and OL (Fst>0.16, θπ<0.49) (**Supplementary Table S9**)

Genes (6): KCNQ3, BLTP1, KDELR3, KDM6A, KERA, KDM3A
Column: ab-22-0432-Supplementary-Table-9.pdf-177-KCNQ3
Caption: for BD (Fst>0.24, θπ<0.35), ZK (Fst>0.15, θπ<0.50), GY (Fst>0.14, θπ<0.54), and OL (Fst>0.16, θπ<0.49) (**Supplementary Table S9**)

Genes (12): KMT2C, KLF14, KIRREL3, BLTP1, KLHL2, KLF2, KIZ, KLHL1, KLHDC7A, KIT, KIAA1217, KIAA1328
Column: ab-22-0432-Supplementary-Table-9.pdf-178-KIAA1109
Caption: for BD (Fst>0.24, θπ<0.35), ZK (Fst>0.15, θπ<0.50), GY (Fst>0.14, θπ<0.54), and OL (Fst>0.16, θπ<0.49) (**Supplementary Table S9**)

Genes (9): LANCL3, LAMB4, LCORL, KMT2C, KPNA7, LEPR, LGALS12, LETM1, LCA5L
Column: ab-22-0432-Supplementary-Table-9.pdf-179-KMT2C
Caption: for BD (Fst>0.24, θπ<0.35), ZK (Fst>0.15, θπ<0.50), GY (Fst>0.14, θπ<0.54), and OL (Fst>0.16, θπ<0.49) (**Supplementary Table S9**)

Genes (9): LUM, LPAR1, LRRC28, LRP1B, LRBA, MAGED1, LRRC8D, LYRM1, MAGI2
Column: ab-22-0432-Supplementary-Table-9.pdf-189-LOC121820346
Caption: for BD (Fst>0.24, θπ<0.35), ZK (Fst>0.15, θπ<0.50), GY (Fst>0.14, θπ<0.54), and OL (Fst>0.16, θπ<0.49) (**Supplementary Table S9**)

Genes (12): MAP1B, MAGT1, MAP3K13, MAPK4, MAP3K2, MASP1, MAOB, MAP4K4, MAPK14, MAPT, MARCHF7, MAP2
Column: ab-22-0432-Supplementary-Table-9.pdf-190-MAGI2
Caption: for BD (Fst>0.24, θπ<0.35), ZK (Fst>0.15, θπ<0.50), GY (Fst>0.14, θπ<0.54), and OL (Fst>0.16, θπ<0.49) (**Supplementary Table S9**)

Genes (11): MEDAG, MED27, MCPH1, MED1, MCM6, MCU, MDGA2, MEGF6, MGAT4C, MCTP1, MED13L
Column: ab-22-0432-Supplementary-Table-9.pdf-191-MASP1
Caption: for BD (Fst>0.24, θπ<0.35), ZK (Fst>0.15, θπ<0.50), GY (Fst>0.14, θπ<0.54), and OL (Fst>0.16, θπ<0.49) (**Supplementary Table S9**)

Genes (10): MTMR1, MITF, MTOR, MLLT3, MIPOL1, MROH8, MOV10L1, MPP7, MPP3, MMP24
Column: ab-22-0432-Supplementary-Table-9.pdf-192-MID1IP1
Caption: for BD (Fst>0.24, θπ<0.35), ZK (Fst>0.15, θπ<0.50), GY (Fst>0.14, θπ<0.54), and OL (Fst>0.16, θπ<0.49) (**Supplementary Table S9**)

Genes (9): MTUS1, MTX2, MTOR, MYO6, NAPG, NAALADL2, NAV3, NAV2, NBEA
Column: ab-22-0432-Supplementary-Table-9.pdf-193-MTOR
Caption: for BD (Fst>0.24, θπ<0.35), ZK (Fst>0.15, θπ<0.50), GY (Fst>0.14, θπ<0.54), and OL (Fst>0.16, θπ<0.49) (**Supplementary Table S9**)

Genes (16): NEDD4L, NFATC1, NEDD9, NPAS3, NID2, NEK11, NDUFAF2, NRXN1, NF1, NOTCH2, NPNT, NCALD, NKAIN2, NFIA, NR3C2, NEK5
Column: ab-22-0432-Supplementary-Table-9.pdf-194-NCALD
Caption: for BD (Fst>0.24, θπ<0.35), ZK (Fst>0.15, θπ<0.50), GY (Fst>0.14, θπ<0.54), and OL (Fst>0.16, θπ<0.49) (**Supplementary Table S9**)

Genes (14): NUP205, ASAP2, PACRGL, OTUD7A, OXCT1, PAAF1, P4HA3, OSER1, NYAP2, NRXN3, OSBPL9, PAEP, NRXN1, NUDT16
Column: ab-22-0432-Supplementary-Table-9.pdf-195-NRXN1
Caption: for BD (Fst>0.24, θπ<0.35), ZK (Fst>0.15, θπ<0.50), GY (Fst>0.14, θπ<0.54), and OL (Fst>0.16, θπ<0.49) (**Supplementary Table S9**)

Genes (13): PDGFC, ASAP2, PCLO, PDK3, PDE2A, PCCB, PAPSS1, PALS1, PAN3, PCP4L1, PDCD4, PATJ, PDGFD
Column: ab-22-0432-Supplementary-Table-9.pdf-196-PAG3
Caption: for BD (Fst>0.24, θπ<0.35), ZK (Fst>0.15, θπ<0.50), GY (Fst>0.14, θπ<0.54), and OL (Fst>0.16, θπ<0.49) (**Supplementary Table S9**)

Genes (9): PGM5, PDK3, PHEX, PDZD2, PDSS2, PEX19, PDZRN4, PHACTR2, PID1
Column: ab-22-0432-Supplementary-Table-9.pdf-197-PDK3
Caption: for BD (Fst>0.24, θπ<0.35), ZK (Fst>0.15, θπ<0.50), GY (Fst>0.14, θπ<0.54), and OL (Fst>0.16, θπ<0.49) (**Supplementary Table S9**)

Genes (12): PLEKHA4, PLAAT3, PLPPR5, PLAAT5, PITPNM3, PLD5, PITPNM2, PJA2, PLGRKT, PLA2G2D, PID1, PIEZO2
Column: ab-22-0432-Supplementary-Table-9.pdf-198-PID1
Caption: for BD (Fst>0.24, θπ<0.35), ZK (Fst>0.15, θπ<0.50), GY (Fst>0.14, θπ<0.54), and OL (Fst>0.16, θπ<0.49) (**Supplementary Table S9**)

Genes (8): PRKG1, PPP3CA, PLPPR5, POLR3E, PRKDC, PPP2R3A, POLR2M, PRKD1
Column: ab-22-0432-Supplementary-Table-9.pdf-199-PLPPR5
Caption: for BD (Fst>0.24, θπ<0.35), ZK (Fst>0.15, θπ<0.50), GY (Fst>0.14, θπ<0.54), and OL (Fst>0.16, θπ<0.49) (**Supplementary Table S9**)

Genes (15): PRPS2, PTPN11, PWWP3B, PRKG1, PTPRZ1, PTGIS, PRMT2, PTPRD, PTPRM, PTPN3, PSAT1, PROC, PUM2, PRSS38, PTGFR
Column: ab-22-0432-Supplementary-Table-9.pdf-200-PRKG1
Caption: for BD (Fst>0.24, θπ<0.35), ZK (Fst>0.15, θπ<0.50), GY (Fst>0.14, θπ<0.54), and OL (Fst>0.16, θπ<0.49) (**Supplementary Table S9**)

Genes (12): RAB31, RAB7A, RAMP1, RALGPS1, RABGAP1L, RABL2B, RAD54L2, RBFOX3, RAD54B, RBFOX1, RAB11FIP2, RAB35
Column: ab-22-0432-Supplementary-Table-9.pdf-201-PWWP3B
Caption: for BD (Fst>0.24, θπ<0.35), ZK (Fst>0.15, θπ<0.50), GY (Fst>0.14, θπ<0.54), and OL (Fst>0.16, θπ<0.49) (**Supplementary Table S9**)

Genes (10): RBM19, RHCG, RGS7, RERG, RECK, RCBTB2, RBFOX3, RHAG, RFX7, RFX3
Column: ab-22-0432-Supplementary-Table-9.pdf-202-RBFOX3
Caption: for BD (Fst>0.24, θπ<0.35), ZK (Fst>0.15, θπ<0.50), GY (Fst>0.14, θπ<0.54), and OL (Fst>0.16, θπ<0.49) (**Supplementary Table S9**)

Genes (10): RNF13, RSF1, RMND1, RIMS1, RIMS2, RPN2, RNF111, RNF114, RNLS, RPRD2
Column: ab-22-0432-Supplementary-Table-9.pdf-203-RIC1
Caption: for BD (Fst>0.24, θπ<0.35), ZK (Fst>0.15, θπ<0.50), GY (Fst>0.14, θπ<0.54), and OL (Fst>0.16, θπ<0.49) (**Supplementary Table S9**)

Genes (7): S1PR1, SDR16C5, SDK1, SCLT1, SCAPER, SCAF4, SDC3
Column: ab-22-0432-Supplementary-Table-9.pdf-204-RWDD4_TRAPPC11
Caption: for BD (Fst>0.24, θπ<0.35), ZK (Fst>0.15, θπ<0.50), GY (Fst>0.14, θπ<0.54), and OL (Fst>0.16, θπ<0.49) (**Supplementary Table S9**)

Genes (11): SHPRH, SEMA5B, SH3TC1, SH2D7, SHISA9, SGPP2, SEZ6L, SERPINB1, SEMA6D, SI, SENP6
Column: ab-22-0432-Supplementary-Table-9.pdf-205-SDR16C5
Caption: for BD (Fst>0.24, θπ<0.35), ZK (Fst>0.15, θπ<0.50), GY (Fst>0.14, θπ<0.54), and OL (Fst>0.16, θπ<0.49) (**Supplementary Table S9**)

Genes (6): SLC10A7, SLC17A6, SKAP2, SLC15A2, SLC24A3, SIPA1L1
Column: ab-22-0432-Supplementary-Table-9.pdf-206-SI
Caption: for BD (Fst>0.24, θπ<0.35), ZK (Fst>0.15, θπ<0.50), GY (Fst>0.14, θπ<0.54), and OL (Fst>0.16, θπ<0.49) (**Supplementary Table S9**)

Genes (17): SLIT2, SLC25A21, SLCO3A1, SMAD4, SLC30A5, SNTB1, SLC9A9, SLC40A1, SLC43A1, SMG1, SNAI1, SLC4A7, SLC4A10, SLC6A20, SLC25A32, SLC9A6, SLC9A8
Column: ab-22-0432-Supplementary-Table-9.pdf-207-SLC24A3
Caption: for BD (Fst>0.24, θπ<0.35), ZK (Fst>0.15, θπ<0.50), GY (Fst>0.14, θπ<0.54), and OL (Fst>0.16, θπ<0.49) (**Supplementary Table S9**)

Genes (6): SOD1, SORCS3, SOX5, SNX6, SOS2, SNX29
Column: ab-22-0432-Supplementary-Table-9.pdf-208-SNX29
Caption: for BD (Fst>0.24, θπ<0.35), ZK (Fst>0.15, θπ<0.50), GY (Fst>0.14, θπ<0.54), and OL (Fst>0.16, θπ<0.49) (**Supplementary Table S9**)

Genes (10): SOX5, SRFBP1, SOX6, SPIDR, SREK1, SSBP3, SPECC1L, SRC, SPESP1, SPAST
Column: ab-22-0432-Supplementary-Table-9.pdf-209-SOX5
Caption: for BD (Fst>0.24, θπ<0.35), ZK (Fst>0.15, θπ<0.50), GY (Fst>0.14, θπ<0.54), and OL (Fst>0.16, θπ<0.49) (**Supplementary Table S9**)

Genes (8): STXBP5, SSBP3, STOX2, SUCNR1, SSH2, STX8, STAU2, STARD7
Column: ab-22-0432-Supplementary-Table-9.pdf-210-SSBP3
Caption: for BD (Fst>0.24, θπ<0.35), ZK (Fst>0.15, θπ<0.50), GY (Fst>0.14, θπ<0.54), and OL (Fst>0.16, θπ<0.49) (**Supplementary Table S9**)

Genes (10): SYT1, SYPL1, TAS2R39, TBC1D16, SV2A, TAFA2, SYT14, SYN3, TARS1, SWT1
Column: ab-22-0432-Supplementary-Table-9.pdf-211-SUCNR1
Caption: for BD (Fst>0.24, θπ<0.35), ZK (Fst>0.15, θπ<0.50), GY (Fst>0.14, θπ<0.54), and OL (Fst>0.16, θπ<0.49) (**Supplementary Table S9**)

Genes (9): TBC1D4, THSD4, TENM1, TDRD15, TBC1D16, TCF12, TENT5C, TECRL, TCEANC2
Column: ab-22-0432-Supplementary-Table-9.pdf-212-TBC1D16
Caption: for BD (Fst>0.24, θπ<0.35), ZK (Fst>0.15, θπ<0.50), GY (Fst>0.14, θπ<0.54), and OL (Fst>0.16, θπ<0.49) (**Supplementary Table S9**)

Genes (7): TMEM132B, TLN2, TMEFF2, TIAM1, THSD4, TMEM117, TIAM2
Column: ab-22-0432-Supplementary-Table-9.pdf-213-THSD4
Caption: for BD (Fst>0.24, θπ<0.35), ZK (Fst>0.15, θπ<0.50), GY (Fst>0.14, θπ<0.54), and OL (Fst>0.16, θπ<0.49) (**Supplementary Table S9**)

Genes (8): TMEM181, TMOD3, TMEM244, TMEM215, TMTC2, TMEM132B, TNR, TMEM218
Column: ab-22-0432-Supplementary-Table-9.pdf-214-TMEM132B
Caption: for BD (Fst>0.24, θπ<0.35), ZK (Fst>0.15, θπ<0.50), GY (Fst>0.14, θπ<0.54), and OL (Fst>0.16, θπ<0.49) (**Supplementary Table S9**)

Genes (7): TNS4, TOX2, TPK1, TRIM27, TOM1L2, TP63, TRAPPC11
Column: ab-22-0432-Supplementary-Table-9.pdf-215-TNRC6A
Caption: for BD (Fst>0.24, θπ<0.35), ZK (Fst>0.15, θπ<0.50), GY (Fst>0.14, θπ<0.54), and OL (Fst>0.16, θπ<0.49) (**Supplementary Table S9**)

Genes (13): TTLL5, TTL, TTC8, TSPAN12, TRIM72, TSPAN13, TRMT9B, TRIO, TRIM9, TTC29, TSG101, TSGA13, TRPA1
Column: ab-22-0432-Supplementary-Table-9.pdf-216-TRIM72
Caption: for BD (Fst>0.24, θπ<0.35), ZK (Fst>0.15, θπ<0.50), GY (Fst>0.14, θπ<0.54), and OL (Fst>0.16, θπ<0.49) (**Supplementary Table S9**)

Genes (13): UCHL3, TXK, TTLL8, TTLL5, UPF2, UCP3, ULK4, UNC5D, UBXN10, USP32, USP25, UBE2J1, UNC5C
Column: ab-22-0432-Supplementary-Table-9.pdf-217-TTLL5
Caption: for BD (Fst>0.24, θπ<0.35), ZK (Fst>0.15, θπ<0.50), GY (Fst>0.14, θπ<0.54), and OL (Fst>0.16, θπ<0.49) (**Supplementary Table S9**)

Genes (11): UST, VPS54, USP32, VIRMA, VCPKMT, VIPR2, USP54, WDR11, VPS13B, WDFY3, VPS41
Column: ab-22-0432-Supplementary-Table-9.pdf-218-USP32
Caption: for BD (Fst>0.24, θπ<0.35), ZK (Fst>0.15, θπ<0.50), GY (Fst>0.14, θπ<0.54), and OL (Fst>0.16, θπ<0.49) (**Supplementary Table S9**)

Genes (12): WNK1, WWC2, WHAMM, ZC3H7A, WDR44, ZCCHC4, XRCC2, YAE1, WDTC1, ZBTB20, XKR4, WDR64
Column: ab-22-0432-Supplementary-Table-9.pdf-219-WDR11
Caption: for BD (Fst>0.24, θπ<0.35), ZK (Fst>0.15, θπ<0.50), GY (Fst>0.14, θπ<0.54), and OL (Fst>0.16, θπ<0.49) (**Supplementary Table S9**)

Genes (11): ZNF41, ZMPSTE24, ZFAT, ZNF292, ZNF782, ZFYVE28, ZMAT4, ZNF469, ZNF322, ZRANB1, ZNF385D
Column: ab-22-0432-Supplementary-Table-9.pdf-220-ZFAT
Caption: for BD (Fst>0.24, θπ<0.35), ZK (Fst>0.15, θπ<0.50), GY (Fst>0.14, θπ<0.54), and OL (Fst>0.16, θπ<0.49) (**Supplementary Table S9**)

Genes (8): KY, KRT80, KIT, KIAA1958, KIF16B, L3MBTL3, KIF13B, KL
Column: ab-22-0432-Supplementary-Table-10.pdf-0-KIAA1958
Caption: 2,563 selective regions identified for HZ (Fst>0.16, θπ>1.95), ZK (Fst>0.29, θπ>2.10), GY (Fst>0.14, θπ>1.81) (**Supplementary Table S10**)

Genes (11): KIT, LAMC1, KL, L3MBTL3, KIF13B, LEMD3, KY, KIF16B, LAMB3, KRT80, KIAA1958
Column: ab-22-0432-Supplementary-Table-10.pdf-2-Unnamed_6
Caption: 2,563 selective regions identified for HZ (Fst>0.16, θπ>1.95), ZK (Fst>0.29, θπ>2.10), GY (Fst>0.14, θπ>1.81) (**Supplementary Table S10**)

Genes (7): ABLIM3, ABR, ABCD3, ABCG2, ABCC12, ABCC10, AAR2
Column: ab-22-0432-Supplementary-Table-10.pdf-25-Unnamed_2
Caption: 2,563 selective regions identified for HZ (Fst>0.16, θπ>1.95), ZK (Fst>0.29, θπ>2.10), GY (Fst>0.14, θπ>1.81) (**Supplementary Table S10**)

Genes (9): ADAMTSL1, ACER3, ABLIM3, ADCY1, ACSM1, ADA2, ADAMTSL3, ACTR2, ADAM10
Column: ab-22-0432-Supplementary-Table-10.pdf-25-Unnamed_9
Caption: 2,563 selective regions identified for HZ (Fst>0.16, θπ>1.95), ZK (Fst>0.29, θπ>2.10), GY (Fst>0.14, θπ>1.81) (**Supplementary Table S10**)

Genes (9): ADCY2, ADIPOR2, ADCY10, ADGRE2, ADGRB1, ADGRG6, ADGRV1, AFAP1, ADRA1A
Column: ab-22-0432-Supplementary-Table-10.pdf-26-ADCY10
Caption: 2,563 selective regions identified for HZ (Fst>0.16, θπ>1.95), ZK (Fst>0.29, θπ>2.10), GY (Fst>0.14, θπ>1.81) (**Supplementary Table S10**)

Genes (8): AFF1, AGXT2, AKAP10, AK3, AGMO, AKAP12, AFAP1, ALK
Column: ab-22-0432-Supplementary-Table-10.pdf-27-AFAP1
Caption: 2,563 selective regions identified for HZ (Fst>0.16, θπ>1.95), ZK (Fst>0.29, θπ>2.10), GY (Fst>0.14, θπ>1.81) (**Supplementary Table S10**)

Genes (6): ANO10, ANKS1B, AMMECR1, ANKS1A, ANKRD46, ANK2
Column: ab-22-0432-Supplementary-Table-10.pdf-28-AMACR
Caption: 2,563 selective regions identified for HZ (Fst>0.16, θπ>1.95), ZK (Fst>0.29, θπ>2.10), GY (Fst>0.14, θπ>1.81) (**Supplementary Table S10**)

Genes (14): ASNS, ANO10, ASCC2, ARID1A, ARHGAP28, AOPEP, ASCL1, ARHGEF10, ARHGAP15, AP1B1, ARNT2, ATAD2B, APBA2, ARL15
Column: ab-22-0432-Supplementary-Table-10.pdf-29-ANO10
Caption: 2,563 selective regions identified for HZ (Fst>0.16, θπ>1.95), ZK (Fst>0.29, θπ>2.10), GY (Fst>0.14, θπ>1.81) (**Supplementary Table S10**)

Genes (11): AZIN2, ATRX, B4GALT5, B3GALT5, BACH2, ATP2B2, ATP11A, BCL9, BCL2L14, ATP8B4, ATF6
Column: ab-22-0432-Supplementary-Table-10.pdf-30-ATF6
Caption: 2,563 selective regions identified for HZ (Fst>0.16, θπ>1.95), ZK (Fst>0.29, θπ>2.10), GY (Fst>0.14, θπ>1.81) (**Supplementary Table S10**)

Genes (8): CATSPERT, C1GALT1C1, BMPER, BRINP3, BTBD10, BET1, BICRAL, BOD1
Column: ab-22-0432-Supplementary-Table-10.pdf-31-BCR_RAB36
Caption: 2,563 selective regions identified for HZ (Fst>0.16, θπ>1.95), ZK (Fst>0.29, θπ>2.10), GY (Fst>0.14, θπ>1.81) (**Supplementary Table S10**)

Genes (7): CALCOCO1, CADM2, CACNA2D3, CACNA1B, CADM1, CADPS, CACNG5
Column: ab-22-0432-Supplementary-Table-10.pdf-33-CACNA1B
Caption: 2,563 selective regions identified for HZ (Fst>0.16, θπ>1.95), ZK (Fst>0.29, θπ>2.10), GY (Fst>0.14, θπ>1.81) (**Supplementary Table S10**)

Genes (7): CDH10, CDK12, CDC42BPA, CDK17, CDH18, CDC42BPB, CDH8
Column: ab-22-0432-Supplementary-Table-10.pdf-35-CDC42BPA
Caption: 2,563 selective regions identified for HZ (Fst>0.16, θπ>1.95), ZK (Fst>0.29, θπ>2.10), GY (Fst>0.14, θπ>1.81) (**Supplementary Table S10**)

Genes (9): CLK4, CKAP2L, CHN1, CLDN1, CIBAR1, CLNK, CHRNA2, CFAP47, CHDH
Column: ab-22-0432-Supplementary-Table-10.pdf-37-CFAP47
Caption: 2,563 selective regions identified for HZ (Fst>0.16, θπ>1.95), ZK (Fst>0.29, θπ>2.10), GY (Fst>0.14, θπ>1.81) (**Supplementary Table S10**)

Genes (7): CLSTN2, COL23A1, CMYA5, CNTLN, COL3A1, CNTN5, COL11A1
Column: ab-22-0432-Supplementary-Table-10.pdf-38-CLSTN2
Caption: 2,563 selective regions identified for HZ (Fst>0.16, θπ>1.95), ZK (Fst>0.29, θπ>2.10), GY (Fst>0.14, θπ>1.81) (**Supplementary Table S10**)

Genes (11): CORO1C, COPB2, COL4A2, CPEB2, COL3A1, COL4A5, COMMD1, COPS7A, COL5A2, COX5A, COL8A1
Column: ab-22-0432-Supplementary-Table-10.pdf-39-COL3A1
Caption: 2,563 selective regions identified for HZ (Fst>0.16, θπ>1.95), ZK (Fst>0.29, θπ>2.10), GY (Fst>0.14, θπ>1.81) (**Supplementary Table S10**)

Genes (8): CSRNP1, CRBN, CSMD1, CTDSP2, CSF2RB, CRPPA, CPED1, CPEB2
Column: ab-22-0432-Supplementary-Table-10.pdf-40-CPEB2
Caption: 2,563 selective regions identified for HZ (Fst>0.16, θπ>1.95), ZK (Fst>0.29, θπ>2.10), GY (Fst>0.14, θπ>1.81) (**Supplementary Table S10**)

Genes (7): CTNNA2, CXCL12, DACH2, DAAM1, CUL4B, CUTC, CX3CR1
Column: ab-22-0432-Supplementary-Table-10.pdf-41-CTDSP2
Caption: 2,563 selective regions identified for HZ (Fst>0.16, θπ>1.95), ZK (Fst>0.29, θπ>2.10), GY (Fst>0.14, θπ>1.81) (**Supplementary Table S10**)

Genes (9): DIS3, DMGDH, DLGAP5, DIPK1A, DLGAP4, DIAPH2, DMC1, DMD, DLC1
Column: ab-22-0432-Supplementary-Table-10.pdf-44-DIAPH2
Caption: 2,563 selective regions identified for HZ (Fst>0.16, θπ>1.95), ZK (Fst>0.29, θπ>2.10), GY (Fst>0.14, θπ>1.81) (**Supplementary Table S10**)

Genes (9): DHCR7, DACH2, DGKB, DCAF5, DHODH, DEPTOR, DDC, DDX31, DENND2B
Column: ab-22-0432-Supplementary-Table-10.pdf-44-DACH2
Caption: 2,563 selective regions identified for HZ (Fst>0.16, θπ>1.95), ZK (Fst>0.29, θπ>2.10), GY (Fst>0.14, θπ>1.81) (**Supplementary Table S10**)

Genes (9): DISP1, DMD, DNAJA2, DLC1, DNAJC21, DOCK7, DIAPH2, DNAJC12, DMRT2
Column: ab-22-0432-Supplementary-Table-10.pdf-45-DHODH_PKD1L3
Caption: 2,563 selective regions identified for HZ (Fst>0.16, θπ>1.95), ZK (Fst>0.29, θπ>2.10), GY (Fst>0.14, θπ>1.81) (**Supplementary Table S10**)

Genes (11): ELMO1, DYNC1I1, DRP2, DSCAM, ELP4, DPP10, EFL1, ELOVL6, EDEM1, EHD3, DOP1A
Column: ab-22-0432-Supplementary-Table-10.pdf-46-DOCK7
Caption: 2,563 selective regions identified for HZ (Fst>0.16, θπ>1.95), ZK (Fst>0.29, θπ>2.10), GY (Fst>0.14, θπ>1.81) (**Supplementary Table S10**)

Genes (9): ENOX2, EPS15L1, EPS8, EPHA7, EP300, EPHA6, ERBB4, EPB41L1, EPHA10
Column: ab-22-0432-Supplementary-Table-10.pdf-47-ENOX2
Caption: 2,563 selective regions identified for HZ (Fst>0.16, θπ>1.95), ZK (Fst>0.29, θπ>2.10), GY (Fst>0.14, θπ>1.81) (**Supplementary Table S10**)

Genes (10): ETS1, ERCC8, ERBB4, EXOSC10, EXT1, ESR1, ERC2, FAM171B, ERICH3, FAM171A1
Column: ab-22-0432-Supplementary-Table-10.pdf-48-ERBB4
Caption: 2,563 selective regions identified for HZ (Fst>0.16, θπ>1.95), ZK (Fst>0.29, θπ>2.10), GY (Fst>0.14, θπ>1.81) (**Supplementary Table S10**)

Genes (11): FCRL6, FBLN7, FERMT2, FANCB, FBXW7, FGD5, FAR1, FANCC, FAM241B, FER, FBXL17
Column: ab-22-0432-Supplementary-Table-10.pdf-49-FAM171B_ITGAV
Caption: 2,563 selective regions identified for HZ (Fst>0.16, θπ>1.95), ZK (Fst>0.29, θπ>2.10), GY (Fst>0.14, θπ>1.81) (**Supplementary Table S10**)

Genes (6): FIP1L1, FIG4, FHL2, FNIP1, FMNL2, FMR1
Column: ab-22-0432-Supplementary-Table-10.pdf-50-FHDC1
Caption: 2,563 selective regions identified for HZ (Fst>0.16, θπ>1.95), ZK (Fst>0.29, θπ>2.10), GY (Fst>0.14, θπ>1.81) (**Supplementary Table S10**)

Genes (8): FRAS1, FRMD5, FTCDNL1, FRMD4B, FOCAD, FRMD4A, FOXN3, FOXP2
Column: ab-22-0432-Supplementary-Table-10.pdf-51-FNIP1_MEIKIN
Caption: 2,563 selective regions identified for HZ (Fst>0.16, θπ>1.95), ZK (Fst>0.29, θπ>2.10), GY (Fst>0.14, θπ>1.81) (**Supplementary Table S10**)

Genes (12): GMDS, GALNT8, GABRB3, GBE1, GFOD2, GAS2, GABRG2, GALNTL6, GABRR1, GAREM2, GLB1, GDA
Column: ab-22-0432-Supplementary-Table-10.pdf-52-GABRB3
Caption: 2,563 selective regions identified for HZ (Fst>0.16, θπ>1.95), ZK (Fst>0.29, θπ>2.10), GY (Fst>0.14, θπ>1.81) (**Supplementary Table S10**)

Genes (12): GDAP1L1, GJD3, GLRB, GNE, GDA, GDF5, GCKR, GLI2, GNA14, GNAQ, GNAI3, GLG1
Column: ab-22-0432-Supplementary-Table-10.pdf-53-GCKR
Caption: 2,563 selective regions identified for HZ (Fst>0.16, θπ>1.95), ZK (Fst>0.29, θπ>2.10), GY (Fst>0.14, θπ>1.81) (**Supplementary Table S10**)

Paper: PMC10330983 (part 4 of 6)
